Paper: PMC9100602
Source: Rummagene, which extracts columns of genes from supplementary tables. Genes are given as human symbols even where the study used another organism, and not in the table's order.

Column: ol-23-06-13317.nxml--Gene_name
Caption: cell cycle regulation and apoptosis plays a key role in tumor development and progression (**Table II**)  List of genes frequently altered by DNA methylation in head and neck cancerCDKN2B (p15)TIMP3ADGRE3SPP1MLH1RASSF1ATMHOXA9AIM2MINT31PI3
Genes (9): TIMP3, PI3, ATM, HOXA9, MLH1, RASSF1, SPP1, AIM2, ADGRE3
